Paper: PMC2839992
Gene lists read by software from the paper's tables and supplementary files (Rummagene). Names were converted to human gene symbols, whatever the organism studied; row order is not kept.

Column: 1897-4287-2-1-37.nxml--BRCA1
Caption: The function of BRCA**1**  Proteins that bind to BRCA1 or BRCA2P/CAFRAD51BRAF35DSS1BCCIPαEMSY
Genes (18): ATF1, BACH1, BRCA2, BARD1, ATM, MYC, STAT1, HDAC1, BRAP, ERCC2, HDAC2, ZNF350, BAP1, ATR, LMO4, RAD50, TP53, RBBP8

Column: 1897-4287-2-1-37.nxml--BRCA2
Caption: The function of BRCA**1**  Proteins that bind to BRCA1 or BRCA2P/CAFRAD51BRAF35DSS1BCCIPαEMSY
Genes (5): SEM1, KAT2B, EMSY, HMG20B, RAD51
